Source: Rummagene, which extracts columns of genes from supplementary tables. Genes are given as human symbols even where the study used another organism, and not in the table's order.

Genes (12): BMP7, BMPR1A, BMPR1B, BMPR2, CDKN1A, CDKN2A, GAPDH, OLIG2, PCNA, PROM1, SOX2, TUBB3
Column: oncotarget-06-10950.nxml--Gene
Caption: 480 Lightcycler PCR system from Roche and analyzed using the 2 − DDCT method [**1**]  Primer sequences were designed using Primer Express 3.0 software to obtain similar melting temperatures (~58°C) for both oligonucleotidesAll quantitative PCR primers were designed between exons with a resultant amplicon of less than 150 bp in length. Primers contained 60% to 80% G/C and were no longer than 26 bp. Lyophilized primers (Sigma-Aldrich) were resuspended in ddH2O to a stock solution of 100 mmol/L. The thermal cycler conditions were as follows: 95°C for 10 minutes, followed by 45 cycles of 95°C for 10 seconds, 60°C for 10 seconds, and 72°C for 10 secondsGAPDHBMPR1ABMPR1BBMPR2BMP7SOX2CD133NESTINOLIG2TUBB3GFAPαGFAPδPCNACDKN1ACDKN2A

Paper: PMC4484431
